Paper: PMC7381612
Source: Rummagene, which extracts columns of genes from supplementary tables. Genes are given as human symbols even where the study used another organism, and not in the table's order.

Column: 41467_2020_17549_MOESM10_ESM.xlsx-Figure_1c-Unnamed_1
Genes (20): ACP5, CD44, DUSP3, DUSP4, DUSP6, EEF2K, EGFR, EGR3, EPHA2, ETV5, IL33, MERTK, NR5A2, PHLDA1, RASSF8, RFX2, RFX5, SERPINE2, SGK3, SPRY2

Column: 41467_2020_17549_MOESM10_ESM.xlsx-Supplementary_Figure_3c-Unnamed_2
Genes (5): AXL, EPHA2, ITGB1, TGFBR1, TLR4

Column: 41467_2020_17549_MOESM8_ESM.xlsx-Bayes-Factors_IEC-6_-KRAS-1-Aubert_et_al; 41467_2020_17549_MOESM8_ESM.xlsx-Bayes-Factors_IEC-6_-KRAS-2-Aubert_et_al; 41467_2020_17549_MOESM8_ESM.xlsx-Differential-essentiality_1_2-Aubert_et_al
Caption: showing specific requirement in KRAS compared to Control cells (Fig. 2c, Supplementary Data 4, **5**)  Supplementary Data 5
Genes (461): AARS1, ABCC1, ABCC4, ACAN, ACE, ACKR3, ADAM15, ADAM9, ADGRE5, ADGRG6, ADGRL1, ADH7, AGRN, AHSG, ALCAM, ALG2, ANKH, ANPEP, ANTXR1, ANTXR2, ANXA1, ANXA3, ANXA4, ANXA7, APOA4, APOBEC1, ARCN1, ASIC5, ATP1B1, ATP1B3, ATP6V1A, ATP7A, ATRN, AURKB, AXL, B2M, BCAM, BMP15, BMPR2, BPIFA3, BTC, BUD23, BYSL, C8A, C8B, CADM1, CALR, CCDC80, CCKAR, CCN1, CCN2, CCT2, CCT4, CCT7, CD200, CD200R1, CD276, CD44, CD48, CD59, CD80, CD81, CD82, CDC123, CDC16, CDH1, CDH11, CDH13, CDH2, CDH3, CDH5, CDH6, CDH9, CDON, CDX4, CELSR1, CELSR2, CEMIP2, CHMP2A, CHRNA6, CKAP5, CLDN17, CLEC3A, CLP1, CLPTM1, CLRN1, CNNM3, CNNM4, COL1A1, COL20A1, COL8A1, CP, CPM, CPSF3, CRB2, CSF1, CTCFL, CXADR, CYP26C1, DBR1, DCBLD2, DCHS1, DDOST, DDR1, DDX18, DDX20, DDX56, DGAT2L6, DHX15, DHX33, DHX8, DONSON, DPAGT1, DPP6, DRD3, DSPP, DTL, DYNAP, ECD, ECE1, EFNA5, EFNB2, EGFR, EIF4A3, EIF6, ELL, ELN, EMB, ENO1, ENPP1, EPHA2, EPHA5, EPHB2, EPHB3, EPHB4, ERCC2, ESX1, EVC2, EXOSC4, F13B, F2R, F2RL1, F3, FBLN1, FBLN2, FBN1, FBN2, FCGRT, FFAR1, FGF4, FGF6, FGFR3, FLRT2, FLRT3, FN1, FNDC1, FRAS1, FSCB, FZD1, FZD2, FZD4, FZD6, FZD7, GABRA1, GAS6, GFRA4, GFRAL, GGT1, GJA8, GLRA2, GPC4, GPC6, GPR101, GPR50, GPX5, GPX6, GRB10, GRM5, GSX2, GTF2B, GUCY2F, HBEGF, HEG1, HNRNPU, HTR5A, HTRA1, ICAM1, IGF2R, IGFBP2, IGSF3, IL13, IL17RA, IL1RAP, IL6ST, IMP3, INSR, ISCU, ITGA1, ITGA2, ITGA3, ITGA5, ITGA6, ITGA7, ITGB1, ITIH2, JAG2, JAM3, KCNK10, KCNK18, KIF11, KLK12, KPNB1, LAMA5, LAMB1, LAMC1, LAS1L, LBX1, LDLR, LIMA1, LPAR1, LRP1, LRP2, LRP4, LRP6, LRP8, LRR1, LRRC8D, LRRN4, LSR, LTBP1, LTBP2, LTBP4, LTBR, LTO1, LUC7L3, MCAM, MEGF10, MEP1A, MET, MFAP3, MFGE8, MMP27, MST1R, MYC, NAT10, NCAM1, NDST4, NELFB, NEO1, NID1, NKX2-1, NLE1, NOL6, NOTCH2, NPR3, NPTXR, NRP1, NRP2, NSF, NUCB1, NUP133, NVL, OPN5, ORAI1, OTUD6A, P2RY1, PACC1, PAFAH1B1, PCDH1, PCDH19, PCDH7, PCDHGA2, PDGFRB, PDIA6, PDILT, PEAR1, PHB2, PIWIL1, PKHD1L1, PLA2G2F, PLA2R1, PLAT, PLAUR, PLK1, PLPP2, PLXNA1, PLXNA3, PLXNA4, PLXNB1, PLXND1, PNLIPRP1, PNPLA5, POLR1C, POLR2A, POLR2B, POLR2C, POLR2E, POLR3A, POLR3C, POU4F2, PPP3R2, PRLHR, PRMT5, PRNP, PRPF19, PRPF38B, PRSS23, PRSS37, PRSS38, PSAP, PSMA7, PSMB4, PSMG3, PTGFRN, PTK7, PTPRD, PTPRE, PTPRF, PTPRK, PTPRN, PXDN, RABGGTB, RANGAP1, RAX, RBM46, RCC1, RCL1, RD3, RELL1, RHO, RNF17, ROR1, RP1L1, RPA1, RPP21, RPS5, RRM1, RS1, RXFP2, RXFP3, S1PR2, SAMD7, SCARB1, SCARF2, SDC1, SDC2, SDC4, SDK2, SEMA3C, SEMA4C, SERPINA1, SERPINA7, SERPINA9, SERPINB12, SERPINE2, SERPINH1, SF3B3, SFRP4, SIRPA, SKIC8, SLC10A2, SLC12A2, SLC13A1, SLC14A1, SLC17A6, SLC19A1, SLC1A3, SLC1A5, SLC20A2, SLC22A23, SLC23A2, SLC24A3, SLC29A1, SLC2A1, SLC31A1, SLC36A3, SLC38A1, SLC38A2, SLC39A6, SLC43A2, SLC44A1, SLC44A2, SLC4A4, SLC4A7, SLC6A6, SLC6A9, SLC8A1, SLCO3A1, SLIT3, SMPDL3B, SNRNP200, SNRNP25, SNRPD3, SOX14, SPARC, SPC24, SPEM1, SPN, SRSF1, SRSF2, STEAP1, STEAP3, STEAP4, SUN5, SUSD5, TBL1X, TBXT, TCP1, TENM3, TENM4, TGFB2, TGFBR2, THBS1, THSD1, TJP1, TKTL2, TLN1, TLR4, TMED9, TMEM108, TMEM119, TMEM132A, TMEM214, TMEM237, TMEM43, TMEM63A, TMEM63B, TMPRSS11A, TNC, TNFSF9, TONSL, TPCN1, TPH2, TRPC5, TRPC7, TRPM1, TSPAN15, TSPAN6, TSPAN7, TSPAN8, TSPAN9, TSSK1B, TTC27, TUBGCP2, TYR, UBQLN3, UNC5B, UPK1B, UPK3B, USP26, USP39, UTS2R, VASN, VCP, VDAC2, VLDLR, VSIG10, WDR3, WDR33, WDR43, ZG16
